Source: Rummagene, which extracts columns of genes from supplementary tables. Genes are given as human symbols even where the study used another organism, and not in the table's order.

Genes (15): QPCT, GCA, MPG, GLYAT, GCG, GGT1, GAA, ITGA2B, ATM, DOCK11, GLS, AGA, AGT, GUCY2C, GGCT
Column: pnas.2405510121.sapp.pdf-6-Unnamed_0

Paper: PMC11388325
